Gene lists read by software from the paper's tables and supplementary files (Rummagene). Names were converted to human gene symbols, whatever the organism studied; row order is not kept.

Genes (21): MAX, MDH2, SDHC, MET, SDHAF2, CSDE1, DNMT3A, DLST, FH, SDHB, RET, SUCLG2, MERTK, TMEM127, VHL, ACO1, SDHA, SDHD, NF1, SLC25A11, HRAS
Column: fendo-15-1460320.nxml-Table_1-Gene

Paper: PMC11368778
